Paper: PMC7478176
Gene lists read by software from the paper's tables and supplementary files (Rummagene). Names were converted to human gene symbols, whatever the organism studied; row order is not kept.

Column: v1.xml-TABLE_2-Immunostain
Genes (5): CDX2, KRT19, PAX8, TP53, TTF1
